Gene lists read by software from the paper's tables and supplementary files (Rummagene). Names were converted to human gene symbols, whatever the organism studied; row order is not kept.

Genes (10): ATM, BBC3, NOD2, PMAIP1, BRCA2, EGFR, KRAS, BRCA1, MEN1, CHEK2
Column: jcm-11-03888.nxml--Gene
Caption: ± 9.82 vs. 100% ± 8.44; p < 0.05 compared with the control group (**Table 4**)  Analysis of the protein level for ATM, BRCA1, BRCA2, KRAS, c-JUN, c-FOS, NOXA, PUMA, MEN1, NOD2, CHEK2, and EGFR in the tissue homogenates in patients with ovarian cancer in comparison to the control groupATMBRCA1BRCA2CHEK2KRASNOXAPUMAc-FOSEGFRNOD2MEN1c-JUN

Paper: PMC9267752
